Paper: PMC12757864
Gene lists read by software from the paper's tables and supplementary files (Rummagene). Names were converted to human gene symbols, whatever the organism studied; row order is not kept.

Column: ofaf771_supplementary_data.docx-1-Marker; ofaf771_supplementary_data.docx-2-Marker
Genes (7): CCR2, CD163, CD36, CD80, CD86, CX3CR1, FCGR1A

Column: ofaf771_supplementary_data.docx-3-Marker; ofaf771_supplementary_data.docx-4-Marker
Genes (8): CCR2, CD163, CD36, CD80, CD86, CX3CR1, IL6, TNF
